Paper: PMC9499865
Source: Rummagene, which extracts columns of genes from supplementary tables. Genes are given as human symbols even where the study used another organism, and not in the table's order.

Column: 43018_2022_398_MOESM6_ESM.xlsx-Figure_3_-_Panel_A-Unnamed_0; 43018_2022_398_MOESM6_ESM.xlsx-Figure_3_-_Panel_B-Unnamed_0
Genes (18): IL15, IL13, IL10, IL18, CSF3, CCL2, CCL3, IL2, TNF, IL6, VEGFA, IL7, CXCL10, IL4, CSF2, IL5, CCL4, CXCL8
